Gene lists read by software from the paper's tables and supplementary files (Rummagene). Names were converted to human gene symbols, whatever the organism studied; row order is not kept.

Genes (1122): NDRG2, KRABD3, SPON1, CENPM, IGSF11, KHDRBS3, GASK1B, PTGFRN, TGIF1, KIF1A, TOX2, SLC44A4, FCRLA, EZH2, CSPG5, MRPL1, QPRT, NECTIN3, AIRE, TRIM8, COMMD5, SCRG1, VARS2, CCDC9B, GRWD1, SETBP1, FEN1, SUMO2, ATP6V1B1, CITED4, SLC22A23, RBM3, SIRT2, GDF15, P2RX7, PNPO, PPT1, DMWD, CCS, DRAXIN, DDX17, TSC22D1, TXNIP, MKLN1, CLIP3, BUB3, PLPPR1, KCNJ6, BCAT1, CD164, UBE2E2, HAUS2, GPSM1, ACKR3, ALKAL2, SKP2, HES5, SAR1B, ADCY1, COL2A1, ISCA1, ATG12, GMNN, INIP, HEPACAM, MATN2, ANKRA2, NCAM1, CMTM7, UBA52, FRAS1, DDX51, CCDC59, KPNA3, COPS3, LIME1, NUP188, MDK, PMEPA1, CTNNAL1, ATP1A1, GUSB, INF2, SLC12A2, CNR1, CCR6, SQLE, LIPA, CCN2, TIA1, SAT1, TCEA2, FZD4, ISOC1, IFI6, CDH2, MPLKIP, MAP3K7CL, FAM156A, CFAP418, SHC2, ANKDD1A, SRPK2, TM7SF2, ERRFI1, HNRNPUL1, PTP4A3, RNF128, NRBP2, QRFPR, LRATD2, TCAF1, QSOX1, MCMDC2, H1-0, RBM33, ITGA3, RPLP1, OGA, TSPAN7, SLC66A3, RNF149, TUBG2, ATP2B4, ZNF681, B3GALNT1, C2orf69, RAB32, TGFB1I1, FEZ1, SUB1, TYMS, SLC35E1, VSTM2B, CD24, CD68, DMC1, FAM162A, CABLES1, AXL, ATF6, CHD4, PHF19, MAGT1, MAGED2, PSMA2, AHR, PAOX, AGAP6, HEXD, P4HA1, RGCC, TMEM175, DUSP5, NKAIN4, SOCS2, OSBPL7, LDLR, D2HGDH, TFG, MTFP1, TCIM, TMEM91, CPE, FOXO3, GRAMD1A, CEMIP, WDR1, FAM107B, LILRB3, CLEC11A, HNRNPDL, PCOLCE2, MYL12A, IDS, LEP, SPP1, ANXA1, SMIM11, BAMBI, DYNLT3, JMJD1C, TFPI, PAN2, THYN1, ATP6V1F, LAMA4, PSME3, CSF2RA, SEC14L1, LIMCH1, RANBP1, MSI2, PIP4K2B, CLIC4, GRB10, GGH, MICAL1, SLC39A8, GOLIM4, ADGRL2, SULT1A1, KCTD12, NAT9, CYB5B, PDE4C, GABBR1, DEF8, ACOX2, NEDD9, S100A13, ADGRG6, AIG1, ANKZF1, HLA-A, SHTN1, TENM4, PLCB1, ACTN1, UBE2E1, GNB4, FOXN3, ULK1, METTL21A, ATP1A2, MEST, PNISR, IGFBP3, HIF1A, PRRT2, FNIP1, JKAMP, SHD, GLS, AMOT, KIFC2, DLL3, CASP3, IL17RD, CDKN1C, LRRN3, AEN, PLD5, CHST9, ALG5, UBR7, MAD2L1, LAMB1, DLAT, BTG3, OCIAD2, MYT1, RLBP1, ARF5, ST3GAL5, CFAP74, AP5S1, PRR14, GLRX2, HBEGF, PRRX2, TMT1B, SMOC1, CERK, ICMT, NCAN, DUSP23, SCNN1D, TIMP4, CITED2, RPL23A, IFTAP, PPP2R3B, TRPM4, CHL1, EIF1AX, ISG15, IMPDH1, TOR1AIP1, TPM2, TBX2, ALG8, TSPYL2, NRCAM, MTERF1, C6orf141, DLL1, MYO16, TUBA3D, PCYOX1, TSPAN3, TBC1D3B, KCNJ10, STK36, ZNF674, FAT1, SMIM14, ENSA, FDFT1, MIA, FOLH1, ZNF22, SLC16A12, FIBIN, RPL39L, B3GLCT, PRXL2A, SSPN, SCG3, MRPL52, MYO1B, UST, NCKAP5, GRIK1, AKAP17A, ZFPM1, ALCAM, ATP8B2, MASP1, HEY2, NTRK2, CDC23, CRCP, FRZB, DHRS4, ERBB3, AFAP1L1, SF3B6, ORMDL1, LLPH, NETO2, CFAP410, MRPS25, DKK3, C21orf58, OCIAD1, MIDN, FREM2, GSTM1, RNF182, NOCT, HACD1, PRTFDC1, ZNF549, SHCBP1, POGLUT3, HGS, HLA-DRA, RPL7L1, SNAI2, PTMA, ZNF777, ROCK2, FOS, TENT5B, PKDCC, ZNF682, RXRB, MTHFS, GNG2, NCOA5, NCAPG, SLN, BOLA3, GAP43, CCT8, TMEM167A, UPF2, SDHAF3, PPIL1, PGM2L1, BEST1, CCNL1, TENT5C, PRUNE2, CNTNAP2, RETREG1, ADAM19, SPTBN1, SOX6, UCN, HEY1, OIP5, ELMO1, GAD1, HTRA1, ST7, GPR19, HSD17B7, EEF1A2, ERO1A, PHYHIPL, PILRB, LSAMP, FKTN, SHC4, PRRX1, PTBP1, SLC33A2, LHX2, CCND1, RTKN, ID4, TMEM109, CATSPER2, YY1, IQCK, KPNA2, UQCRH, SERPINA3, POLR1H, BASP1, SEL1L3, CCDC125, GON7, GJA1, TEDC1, TNFAIP3, GGT7, VDAC1, RAB24, CYP51A1, OAS3, YAP1, SEMA3E, TMEM132B, MIGA1, GPC2, SMARCA5, CDK2AP1, STEAP3, KBTBD11, POSTN, TARS1, PTGES3, COX5A, NUBPL, ANTXR1, IL18, ALK, KCNJ2, IKBKB, CLASP2, PNPT1, RHOB, EFEMP2, DAPP1, INPPL1, DHCR7, PFKFB3, PLD3, EYA1, WSB1, RNF14, HLA-DRB4, H2BC5, MAP2, SFRP1, C3orf70, GABARAPL2, COL11A1, CALM1, G3BP1, MTMR11, DENR, TMOD1, MICU2, TNFRSF25, CLK1, CAV1, IQCB1, CDKN1A, SLC4A4, GPNMB, AKAP7, SMARCA2, CEND1, YRDC, BLZF1, DDIT4L, VPS16, RPH3A, PRSS23, ANKRD20A1, ADGRV1, IQGAP2, HES1, LSM8, SAMD9, MST1, LGALS3, SLCO3A1, EPHX4, CCN4, PNCK, BBOX1, PPA2, IL13RA2, NBPF1, UQCC1, PHYH, EIF2B3, CTDSP2, ADGRG1, SERPINI1, TBC1D3G, MCM7, HLA-DPA1, APOE, TRIO, PDZD4, CAT, CNRIP1, ARHGAP15, CACNG7, ZNF738, TFDP1, TAGLN3, SUN1, PTPRO, SULF2, PSRC1, KIAA1958, LUC7L3, VCAM1, LOXL4, PLA2G4B, HOMER2, SPTLC1, FAM89A, CD74, CRABP2, YES1, IGFBP5, NUPR1, PLPP2, MVB12A, VXN, NSMF, LDHA, GPX7, MGST2, TNFRSF21, SPAG9, NDUFAF5, GMPR, GADD45G, ATP5PF, SPSB3, TNFRSF1B, DCX, ARL16, SOX8, AFAP1L2, EMP1, BCAR3, YWHAG, CLDN15, PDCD7, POLA2, MRPL3, LDB2, SLC37A3, RRAS2, PDE6D, COBLL1, PKN1, ITM2C, ACYP1, UQCR10, NAP1L5, ZNF786, PROM1, LPAR2, PKM, CAPN5, FLRT3, GRIA2, ZNF14, HAT1, RAD54L2, CCL2, SLC2A1, SFXN1, ASIC1, IFI44L, CD9, RBM5, KCNH6, GABPB2, RPS6KB2, CPNE4, ASNS, JAG1, LCMT2, AGAP4, ST6GAL1, CBFB, COCH, SAC3D1, GOLGA8A, NLGN2, DOCK10, AMY1A, B2M, GPR162, PHLDB1, PALM2AKAP2, IP6K2, CIAPIN1, HACD2, DDAH2, PLAAT1, VRK1, SLC10A4, RPE65, ZNF544, SHROOM2, FOXC1, COL5A1, PLS3, TM4SF1, CAMKV, SLBP, CYTH2, NT5E, SNRPB2, PANK2, ATF4, HRK, HERPUD1, SLC47A1, PYGO2, CCN1, LACTB2, PLXNB1, REV3L, NTRK3, HOXB2, FGFRL1, SCD5, CNTNAP1, SRI, GSDMB, DPM1, NIBAN1, KLF9, DPP7, ZNF652, GPBP1, MEIS2, HES6, TCEAL4, ITGA10, CALD1, COBL, FHL2, KAT2A, CREB1, PRP4K, CDAN1, ALDH1A3, EGR1, SNAP25, CST3, XYLT1, COL16A1, CRACDL, HERC5, SNX22, KCNIP3, LINGO1, LUC7L, EFNB2, ENC1, TCEAL7, FJX1, TLE4, DNAAF5, NKX3-2, KCNJ16, OLIG1, TRAPPC6A, ETV4, PMP22, PSMD14, MCM4, HSPH1, SYTL4, TXLNA, DNM3, AVEN, ORC6, KCNMA1, FXYD6, TSPAN33, SLC40A1, RAPGEF5, FZD6, TNS3, PAPSS2, SLC1A3, SZRD1, NDUFAB1, KCNQ2, DYNLRB1, NUP42, WHR1, HAPLN1, OGT, SKIC2, NAT16, BCHE, EIF2AK4, EEF2KMT, SPARCL1, TCEAL9, CCDC86, SLFN11, MGP, RCOR2, SGSM2, UGT2B7, TGFA, PCDH10, OLFM1, CLEC2D, FASTK, PRKCD, TPT1, ZNF25, TUBA1C, PCDH17, MZF1, CLYBL, XTBD1, PLXNB3, PROS1, TRABD, ZNF419, PRIM1, ASMTL, CHRNA9, NOP2, ARHGAP22, TSPAN5, POMT1, LYAR, POC1B, ELOVL5, DPF3, KLF2, SMARCD3, KAT2B, ZNF223, MAPT, FARSB, WASHC1, SLC26A11, PGGHG, UHRF1, STAT2, OAF, GTF3A, ZNF69, BCAN, RAB3IP, RHBDF1, DTL, CHD7, INSYN2A, MEOX2, ACAA1, GOLGA8B, CREB3L2, EIF3M, PTPN13, RPS4Y1, NPTX2, BRWD1, ADGRL3, TMEM145, SLC25A51, TRIM24, YJU2B, CDH4, CCNB1, ZNF518B, NEU4, CLCN7, LMCD1, THBS3, MAP1LC3A, TNFAIP6, FMNL3, THBS2, TMEM178A, SLC4A5, A2M, PPP1CB, SPOCK1, PDPN, ARHGEF6, TAF15, ZSCAN9, PRMT5, HOPX, GLCCI1, AMT, FKBP4, ZNF436, LMO2, GAS7, CCT5, RNF216, REPIN1, UPP1, B9D2, CGNL1, TIAM2, VMA12, TRIB3, KIF1B, RFTN2, LRCH4, RBM12B, DNAJC28, ALPL, LMO4, TNFSF14, UGP2, RTN1, TFPI2, KCND2, LZTS1, ZFP36, CCDC93, ABHD17C, RNF144A, ZNF692, CFAP300, HMG20B, RPL9, HMGN2, ARMCX4, PHKA2, AAMDC, BIRC5, DNAJC10, CSTF3, HAGHL, CCDC97, PPP2R2B, MAST1, P2RX6, CDC14B, SF3B1, ATL1, IFIT1, NDRG1, TJAP1, MAMDC2, PSMD12, PCNA, CASD1, PKIG, SLC26A6, IL11RA, NLRP8, CTNND2, SCG2, SENP7, TARBP1, MYOF, LRIG1, FST, DSTN, TMEM267, APBB3, TMEM71, ACTA2, NMRAL1, POFUT1, CEP20, HSPBAP1, TTC31, SLC18B1, RCBTB2, BGN, CCND2, DTWD2, MALT1, TRMT10C, CREB5, CADM4, RUNDC3A, PDGFRA, EIF1AY, HSP90AA1, HIPK2, SH2B3, CSRP1, TAGLN, DUSP6, ST8SIA5, FOXO4, TEX30, FBXW4, FOSB, CDK6, QDPR, SHISAL1, MRPS6, SLC25A42, TNC, CENPV, SMG7, RAPGEF4, COL20A1, AMH, SLC25A43, ZNF486, MYC, DPP6, PRCP, ALDOC, SPG21, S100A10, BMP7, CSRP2, PKIB, APOD, SFRP2, CCBE1, TMEM17, ATP10B, NOVA1, FBN2, NKX2-2, AMPH, FBXO44, NKTR, YWHAH, COL5A2, OLIG2, SPRY2, CDK5RAP3, ZDHHC11, PABPC1L, CSPG4, ALPP, CD44, UBE2D4, ADAM15, ATG4B, SEMA5A, PITPNM1, C1QBP, STC1, SIX4, WLS, GABBR2, GADD45GIP1, COL7A1, ARSJ, IL1RAP, BHLHE40, GSTM2, ZNF514, BOLA2, RSRP1, HS3ST3A1, NBPF10, WWC1, GBE1, APLP2, IL10, NBPF20, GALC, GAS6, TCP1, NUFIP2, PBK, SLC11A2, SINHCAF, SERF1B, PLEKHH3, NINJ2, RAP1GAP2, TSHZ2, FYN, ENO3, COL9A3, RBM6, CUTC, C6orf136, TNK2, ENTR1, SORL1, AKR1D1, CD58, COL22A1, LILRB1, CHRM3, ZMAT4, LMOD3, MCM8, ARK2C, NOTCH1, LPAR4, CTSC, ABCB9, TTLL3, FZD7, GGCT, MRAP2, SPARC, TMEM154, PRKRIP1, MFGE8, GLRX, CNIH3, PCLAF, ZNF337, CASP7, UGT2B11, COMMD10, ZNF679, OSTC, CCDC136, USP49, MTSS1, SEMA3A, RENBP, NPEPL1, SEMA4C, KCTD9, NSUN5, TCF25, BTG2, CMKLR2, MPC1, C2orf80, FNBP1, PAXBP1, RAB3IL1, CDK10, COL1A2, CUEDC1, PPFIBP1, SOX4, LIPG, LAP3, TRO, MAF, SEMA3B, C2CD4B, HNRNPA2B1, AMD1, NGFR, TNFRSF12A, ZMYND8, LAS1L, GAL3ST4, MAP4K5, OTOR, ABTB1, FH, TNFRSF19, BEX3, PCDHB5, PPP2CB, HIGD1A, COA8, IFFO1, PLEKHG3, PABPC1, PRPF3, MSMO1, STMN4, POLR2L, ABRAXAS1, FGFR3, E2F7, PDP1, FCSK, ZNF430, PRELID3A, PLSCR3, COLGALT2, VAMP1, CTHRC1, CCDC14, GPM6A, LYRM2, SACS, RTL6, PSMG1, AMY1B, CACNB3, GJC1, ASCL1, NBPF8, SLC44A1, EDNRB, TAGLN2, LRRN1, ANKRD30B, POLR2F, DMRTA2, ASIC4, DDIT4, PLCG1, SORBS2, MMP9, CHRNA5, RHBDL1, PLP1, RAP1GAP, GRPEL2, BCL6, LY96
Column: 12943_2015_398_MOESM7_ESM.xls-KD0_01-SYMBOL

Genes (1138): AMPD3, CDKN1A, SLCO3A1, LCMT2, PLEKHA2, RTL6, EEF1A2, SFXN2, SQLE, BSPRY, CCT8, JAKMIP2, SOX5, CLEC2D, SLC35E1, ABHD18, HACL2, ISL1, CLIC4, CNPY2, SUN1, NCKAP5, NMRAL1, IFIT1, HOPX, ITSN1, CHRM3, GOSR1, DMRTA2, ACVR2A, PRRX2, AFAP1L1, ZNF786, BTN3A2, SMARCC2, TNFAIP3, TRMT10C, ARHGEF3, CNRIP1, TARS1, ZNF155, BAG6, CEP20, GPR83, NKPD1, FAM47C, STEAP3, MED28, RAPGEF5, CD24, CDAN1, GPR37L1, KLHL17, CLDN15, CLYBL, ABCC5, PPCS, PLEKHA7, KCTD9, GADD45GIP1, MCM4, GSDMB, ELOVL5, MST1, LARP1B, STIM2, EIF1AY, MICU2, FH, ZNF436, HNRNPA2B1, MRPL1, TNFSF18, ELOC, RRAS2, DAPP1, NR5A2, PLPP2, HOMER2, HSP90AA1, AMH, PILRB, PTGES3, CYB5B, PRMT5, PAIP1, MRPL3, REV3L, IMPDH1, TNFAIP2, NEU3, ZNF419, CASP3, UBE2D4, PPFIA1, ASMTL, PTP4A3, TMEM259, BCAT1, ALPL, PDZD2, CNKSR2, FKBP4, NCAPG, KLHDC9, TJAP1, GLRX2, LRRN1, GPR19, ACAA1, ADAM15, MICAL1, PRICKLE4, POLA2, ZNF483, APRT, PBK, FSCN2, ALG2, C1QBP, ATG12, CACNB1, NUP188, YES1, ZNF224, ACAD10, CDH4, VIRMA, HTR3D, NDUFAF7, PPP1CB, COX5A, BNC2, SCAP, ISOC1, JAG2, TNFRSF1B, IFFO1, PTGFRN, PAN2, OR10G3, TSPO, GRM7, CITED2, MRPL52, ADH5, ANKRD13D, DUX4, BEST1, ADAMTS18, IQCK, PKIB, SKIC2, SPARC, ALS2CL, WASHC1, P2RY10, PRIM1, FASTK, HEXA, TMEM170B, WWP2, NME6, GJC1, HES1, CYP51A1, CSRNP2, BAMBI, JKAMP, AAMDC, YRDC, TMEM41A, NISCH, ATP6V0E2, MTHFSD, FSCN3, LIPG, QSOX1, LSM4, PABPC1L, RPS27, ACTA2, NOP2, IL18, TMEM132B, ASCL1, CDK5RAP3, CYBC1, BTG3, MEIS2, LACRT, UBR7, SMIM11, HSPH1, MRPS25, IGSF11, MIA, SPTBN1, FDFT1, DHPS, GART, HMGN2, NOCT, KCNJ16, OR52A5, TNC, CENPM, DNAJC28, TSHZ2, PRUNE2, PSMD12, EIF1AX, TXNDC8, DUSP6, KCNMA1, SLC10A4, EIF3M, RUSC2, PLCG1, SAMD9, ZFPM1, KPNA2, STX2, KCNJ2, EYA1, TMEM150A, SNAP25, AHNAK, BRD2, PCNA, ASPM, FAM170B, CKAP5, LGALS3, TGFA, SACS, GGCT, TPCN2, NUP42, RANBP1, ATF6, GABARAPL2, CASD1, ACKR3, TFDP1, PDPN, USP49, CHI3L2, DMC1, ATP5PF, CERK, MPC1, B3GLCT, SLC33A2, CABP7, DYNLT3, FGFRL1, SH2B3, DRAXIN, TMT1B, TTLL3, TFPI2, EIF2A, ERO1A, COL5A2, AMER3, GMPR, NBPF1, CACNA1F, TSPAN5, ARSJ, RAP1GAP, HERC5, CHD7, FJX1, FZD4, TCEAL7, CDK6, GGT7, H2BC5, FBH1, AMT, SERPINI1, SSPN, NRCAM, SZRD1, FAM107B, RAP1A, CBX7, SCCPDH, PFKFB3, STK36, PLA2G2E, ANKRD26, HACD2, ZFP92, PKM, MDK, ARMCX4, BEX3, DLAT, DHCR7, NUFIP2, UQCC1, WHR1, RNF166, THYN1, AIRE, CHRNA9, CDC14B, MAP4K3, CCDC9B, NRK, AKT3, ORC6, RPL7L1, CCNT2, TMEM39A, ZNF430, S100A10, LAS1L, LMCD1, C2CD4B, GSTT1, TPT1, INPPL1, SLC26A11, POC1B, TIMP4, NUBPL, COBLL1, ZNF746, PLEKHH3, BCL6, SLC47A1, ATP2B4, TRAPPC2, ERRFI1, KRTAP4-5, PRKCD, TXLNA, CST3, MSI2, ID4, HNRNPDL, UQCR10, CCDC86, C6orf136, ALDOC, ZNF358, UPP1, ACTN1, SEMA5A, TUBGCP6, PCOLCE2, GALC, MEPCE, ST3GAL5, NDRG1, BIRC5, YAP1, WBP1L, GMNN, KYAT1, CALD1, COL16A1, SF3B1, MCMDC2, RPL9, TGIF1, LAT, PLA2G4B, GAD1, CALML4, HS3ST3A1, GRWD1, SLC22A23, MAP4K1, IGDCC4, PLAAT1, RNF11, CPE, TNPO2, KIFC2, FAM13C, POMT1, NKX3-2, CAT, ZSWIM4, FBXW4, WDR1, LAP3, OR6F1, SUGP1, CIAPIN1, TNFRSF19, TAFA4, SEL1L3, CSF2RA, RBM12B, MMP7, CDKN1C, LAMB1, RNF182, TRPM2, PCDHB5, CHRM1, PYGO2, PLD5, C21orf58, SMARCA2, DYNC1I2, CITED4, SLC25A14, ZNF681, TGS1, BOLA2, MRAP2, FREM2, PRKX, DIP2C, GOLIM4, PRELID3A, YWHAH, USP21, SNAI2, CHERP, PLSCR3, SHC4, MTFP1, PLS3, SAC3D1, FZD7, TBC1D3, ELFN2, HTN3, SPP1, NECTIN3, ANXA1, ENSA, CMTM5, IGFBP3, CLASP2, MAP4K5, BPGM, DNAJC13, EPHX4, QRICH1, PABPN1, OR6V1, CHD4, TMEM185A, JADE1, NAP1L5, ATP1A1, FCHSD2, NBPF20, FCSK, BZW1, PSG4, ZNF738, CD44, PGM2L1, AEN, RPS17, DRC11, IQCB1, LUC7L3, LMO2, RBM3, IQGAP1, LSG1, CLEC11A, SMIM14, KIAA0930, EVC2, CCDC97, FBXO9, EMP1, APLP2, AP1G2, S100A13, EML3, LXN, CCT5, FBXL6, TRAPPC6A, SMG7, YTHDF2, IL13RA2, HLA-F, CCN4, OR1D2, TRIM34, NDUFA1, CDK11B, JAG1, CREB1, RCOR2, CASP7, COMMD10, CALML6, SUB1, NSUN5, PAXBP1, ARHGAP17, COX19, CCND2, LZTS1, RNF146, SPON1, MAMDC2, TFCP2, MTERF1, PPP1R18, GOLGA8B, REPIN1, RSRP1, TOR1AIP1, ATL1, TIA1, ALG8, HHLA1, GALK2, PAGE4, SCN1B, COPS3, TRPM4, CLK2, TAF15, RAB7A, CCN1, SLC4A5, CYP27B1, TSPAN33, PMEPA1, RXRA, SPRY2, MRPS6, PDP1, TPM2, ZC3H14, CUTC, LRCH4, TPP2, CAPN1, FRAS1, AP5S1, LZTS2, EBAG9, SAR1B, MYT1, FBN2, REX1BD, CHRNA3, LOC730098, OTOR, SLC39A8, AKAP17A, STAT2, B3GALNT1, EIF4EBP2, PPT1, LRPPRC, DDIT4L, LRSAM1, DOP1B, PCP4, MYC, PTBP1, SKP2, PSMG1, SGSM2, GTF3A, ACOX2, PLXNA3, TLE4, FMNL3, TUBA1C, RCBTB2, AGPAT4, SPARCL1, MAST3, OR4D1, OGT, OR8K5, PCNT, CD164, SLN, TRIM8, ATP6V1B1, G3BP1, ELMO1, TAF1C, LRRN3, ZNF652, MAF, GLRX, WSB1, ANKRD36, FAM156A, BRWD1, SMARCD3, POLR2L, ZNF682, UHRF1, ADAM19, RAB32, TENM4, HSD11B1L, NDUFAB1, FRZB, RPH3A, EFNB2, PANK2, CDH2, SHISA5, PDGFC, GMEB1, OIP5, SHARPIN, DNAJB5, IGFBP5, ASIC4, PNPO, ITM2C, TSC22D1, SLC26A6, SLC25A43, ENC1, VSTM2B, DDAH2, OSTC, RANGRF, YY1, NBPF10, KLRC3, RUNX1T1, HAT1, ITGA6, ARMC10, NACA2, CPNE4, RAB15, ZNF148, GPBP1, ALKAL2, GGA1, MVB12A, HBEGF, CEMIP, LILRB1, MUC15, PAX2, FZD6, LACTB2, RPL23A, CNR1, SLC18B1, BLZF1, LDHA, NUTM1, SINHCAF, FNBP1, TUBG2, OLFM1, HNRNPUL1, GRIK1, TCIM, HNRNPAB, ANKRD42, KLF9, ARMC8, SLC40A1, SLFN11, SALL1, ULK1, TRIM14, ZNF679, SRRM1, NUPR1, LDLR, HIP1R, E2F7, KCNJ10, HIGD1A, OR2T5, GRB10, MRPL41, DLL3, SETBP1, P2RX6, MSH5, RHBDL1, GASK1B, SPAG9, MACROD1, ADCK5, TNFRSF12A, ADHFE1, PALM, CTHRC1, PTPN13, GAP43, SLC25A42, NOP53, MAP3K7CL, GUSB, SLC2A1, TMEM91, DDX17, MEOX2, MPLKIP, ATP8B2, PDE4C, MYOF, TMEM191C, FGB, NIBAN1, AMY1A, CFAP418, PTPRA, CRIP1, ABCA6, LDB2, UQCRH, GDF15, NR2C2, VXN, RPLP1, FLRT3, TNK2, ADGRA3, ASIC1, PTPRO, TEX30, ETV4, ABCB9, RBM6, LY6G5B, ANTXR1, CELF3, RTKN, TYMS, CSTF2T, UBA52, LSM8, TMEM167A, SYK, PPP2CB, TSPYL6, MYL12A, CSRP1, SLC66A3, PRP4K, ARID4A, RAPGEF1, MEGF11, INIP, DXO, TXNIP, AKR1D1, SEMA3B, RCAN2, RPS6KB2, SLBP, TACC2, TCF7L1, SLC12A8, CSRP2, DLG3, CNIH3, PRRG2, DEFB104A, PCBD2, NAXE, HIF1A, KIAA1958, TAGLN2, ST8SIA2, SLC37A3, KCNIP3, MYO16, PSRC1, NPTX2, ZNF777, NR0B2, KMT2C, CCNB1, CABLES1, GBE1, PLXNB1, PLXNB3, PROM1, D2HGDH, TMEM50B, GAMT, TUBA3D, BASP1, SEMA4C, GLS, PPA2, RHBDF1, DOLK, PMS2, MYF6, TRO, GPR183, MAU2, DHX57, PPP1R17, SCG2, CCS, CACNA1H, ATP8B1, MTHFS, NXN, VEZT, HEY1, PPIL1, ABHD17C, SORBS2, PLAUR, SULT1A1, ITPRID2, MARCHF1, GPX7, OCIAD1, VRK1, ZMAT4, FAM3A, TWF1, FAM162A, SMOC1, GSDME, ZMIZ2, CCL2, PLXNA2, HDAC7, TRPT1, ST6GAL1, CEND1, CRACDL, ATP1B3, PSMA2, LYAR, ARMCX6, BLTP3A, INTS13, LMO4, DMXL2, CENPV, ZNF518B, IDS, KIZ, ADGRL2, COLGALT2, DPM1, PEX16, PSMD14, SUMO2, LRTOMT, HACD1, VAMP1, HSPBAP1, SCD5, MTMR14, CALM1, EIF4EBP3, YWHAE, PALM2AKAP2, SORL1, JAZF1, DUSP23, FOXC1, ALDH1A3, PXDC1, CCDC174, SHTN1, ENTR1, TOX2, ZNF585A, POGZ, AMY1B, FEN1, C1D, OPA3, EIF2B3, ITGA3, RTN1, ATCAY, ARHGAP12, CA3, DSTN, AMPH, BUB3, POGLUT3, YWHAG, GRM6, KRABD3, AGAP6, SLC7A8, SNRK, DOCK10, GRPEL2, BHLHE40, TMEM71, ARHGAP22, TMOD1, TMEM109, RBM33, YBEY, DGKA, CUEDC1, FOXO3, DTWD2, LY96, ZNF544, PPFIBP1, ANKZF1, TMEM154, CSTB, MSMO1, ZNF589, PSME3, TBC1D3E, BRD7, AP3S2, CBFB, C1orf54, TTC31, NDUFAF5, TCEAL1, EGLN2, TSPYL2, FGA, CD69, AHCYL2, KPNA3, CCDC59, GNG4, PKIG, CLIP4, PRCP, CADM4, SSH2, GNB4, P4HA1, FAM234B, TNFSF14, SLC11A2, VDAC1, ZNF211, DKK3, CCN2, SHOX2, PAQR6, DUSP5, IQGAP2, MED8, CTNNAL1, NINJ2, DPP6, LAG3, TARBP1, MAP3K4, XTBD1, POU2F1, RHOB, ZNF549, LRATD2, PSG7, ZNF577, MCM8, SAR1A, NDUFV1, CAMTA1, DDX18, MRRF, CD58, BIRC3, KCNJ6, VMA12, P2RX7, B9D2, NSMF, DTL, PABPC1, MAML2, OAF, GON7, PCLAF, PTMA, WSB2, ISCA1, IL31RA, CFAP300, TASOR, PHLDB1, RAB5B, GAS6, NAT9, ZDHHC11, TDP1, OCIAD2, WDFY3, MGP, AIG1, SLC3A1, LPAR4, PITPNM1, TNFRSF21, OAS3, B4GALNT4, TBX2, NETO2, AVEN, DENR, AGAP4, SPRYD3, ADCY1, FBXL20, REG1A, CLCN7, KLF2, PHB2, RAPGEFL1, EIF2AK4, PKDCC, MGST2, GABBR2, UBE2E2, ERG28, NOTCH1, SNCB, SWT1, TBC1D32, PLP1, DNAJC10, COL1A2, AADAT, HTRA1, AMD1, PBX2, INSYN2A, SLC4A4, GDPD3, NTRK2, DHRS1, QDPR, SMARCA5, MALT1, C6orf141, SFXN1, LIPA, MAGED1, C2orf69, TCP1, PRKN, NEDD9, DCLRE1C, KCTD12, FRYL, AGAP3, GABPB2, ICMT, GGH, GPNMB, ACER3, GJA1, SFSWAP, TMEM86B, SEC14L1, INF2, MRPL11, GSTM4, NLGN2, KIF1B, PKN1, PDE6D, CDK2AP1, IL1RAP, MAD2L1, ZNF471, PHF19, COMMD5, GOLGA8A, PLEKHG3, CCDC136, FST, HOXB2, UTP23, RNF144A, ANKRD36B, FAT1, TFG, FNIP1, TMEM128, NGFR, PGGHG, DPF3, KIF1A, ZNF428, APLF, MYO1B, SOCS2, SPATA31G1, RLBP1, LENG8, DNAAF5, SULF2, NFX1, POSTN, WASHC2C, TCEA2, GPR162, SHROOM2, CGNL1, TSPAN7, EEF2KMT, COCH, TEAD3, BCAR3, IKBKB, NTRK3, ALG5, SLC12A2, BCAN, SLC1A3, CD82, CD68, NEU4, ADPRH, BOLA3, LPA, NCOA5, CRABP2, TSPAN3
Column: 12943_2015_398_MOESM7_ESM.xls-KD0_01-SYMBOL_1

Genes (8): LAMA4, SH2B3, TM7SF2, POLA2, THBS2, HES1, MMP9, BUB3
Column: 12943_2015_398_MOESM7_ESM.xls-pw_KD-genes

Genes (9): BMP7, CDKN1C, PLCG1, SPP1, GBE1, NOTCH1, CYP51A1, SHC4, LAMA4
Column: 12943_2015_398_MOESM7_ESM.xls-pw_KD-Unnamed_4

Genes (8): ATF4, FCSK, MYC, GADD45G, COL5A2, SQLE, CASP3, JAG1
Column: 12943_2015_398_MOESM7_ESM.xls-pw_KD-Unnamed_5

Genes (9): ITGA3, AMY1A, SKP2, AMH, HSD17B7, DLL3, FZD4, SHC4, THBS2
Column: 12943_2015_398_MOESM7_ESM.xls-pw_KD-Unnamed_6

Genes (9): DLL1, TFDP1, ACTN1, THBS2, CSF2RA, BEX3, LIPA, UGP2, CDKN1A
Column: 12943_2015_398_MOESM7_ESM.xls-pw_KD-Unnamed_7

Genes (9): KAT2A, CCNB1, PPP2CB, COL2A1, PRKCD, COL11A1, TGFA, PAPSS2, DHCR7
Column: 12943_2015_398_MOESM7_ESM.xls-pw_KD-Unnamed_8

Genes (9): MSMO1, CDC23, THBS3, ID4, LAMB1, IKBKB, KAT2B, SLC2A1, POLR2F
Column: 12943_2015_398_MOESM7_ESM.xls-pw_KD-Unnamed_9

Genes (9): FDFT1, CAV1, FST, UQCR10, HES5, CALM1, COL5A1, MCM7, SKP2
Column: 12943_2015_398_MOESM7_ESM.xls-pw_KD-Unnamed_10

Genes (7): FH, YWHAG, COL11A1, THBS3, PDGFRA, NTRK3, XYLT1
Column: 12943_2015_398_MOESM7_ESM.xls-pw_KD-Unnamed_11

Genes (7): CCND1, ROCK2, MYL12A, LIPG, COL1A2, STK36, NTRK2
Column: 12943_2015_398_MOESM7_ESM.xls-pw_KD-Unnamed_12

Genes (7): RPS6KB2, THBS3, TNC, NGFR, NDUFAB1, MCM4, CDKN1A
Column: 12943_2015_398_MOESM7_ESM.xls-pw_KD-Unnamed_13

Genes (6): YWHAH, PCNA, CD44, BCAT1, SHC2, FOS
Column: 12943_2015_398_MOESM7_ESM.xls-pw_KD-Unnamed_14

Genes (6): PDGFRA, ATP5PF, CDC14B, FOXO3, ITGA10, CCND1
Column: 12943_2015_398_MOESM7_ESM.xls-pw_KD-Unnamed_15

Genes (6): TNC, ATP6V1B1, SPP1, FZD6, MYC, SHC2
Column: 12943_2015_398_MOESM7_ESM.xls-pw_KD-Unnamed_16

Genes (5): YWHAG, FZD7, FYN, QPRT, MAD2L1
Column: 12943_2015_398_MOESM7_ESM.xls-pw_KD-Unnamed_17

Paper: PMC4470057 (part 1 of 3)
